Paper: PMC8506063
Source: Rummagene, which extracts columns of genes from supplementary tables. Genes are given as human symbols even where the study used another organism, and not in the table's order.

Column: tp-10-09-2250.nxml--TF
Caption: GSE99340 and GSE108109 (Figure S5), from which 12 TFs were significantly associated with Transgelin (**Table 2**)  Transcription factors (TFs) overlapped with differentially expressed genes (DEGs) from GSE99340-GSE108109 were significantly associated with transgelinDRAP1HLFHNF4GMNTNFATC1POLR2APPARGC1ARARASKISPI1TEAD3
Genes (11): DRAP1, HLF, HNF4G, MNT, NFATC1, POLR2A, PPARGC1A, RARA, SKI, SPI1, TEAD3
